Paper: PMC7648294
Source: Rummagene, which extracts columns of genes from supplementary tables. Genes are given as human symbols even where the study used another organism, and not in the table's order.

Column: 12862_2020_1709_MOESM5_ESM.docx-0-ABGD_lumper
Caption: mtDNA (COI) confirmed the existence of different A. torrentium MOTUs (Fig. 4, Additional file **5**)  Additional file 5: Results of species delimitation analyses performed on Austropotamobius torrentium COI dataset applying different methods (ABGD (lumper, splitter), TCS, bPTP, mPTP and GMYC)
Genes (6): BAG6 C6orf47 CLIC1 GPANK1 MSH5 PRB3
